Source: Rummagene, which extracts columns of genes from supplementary tables. Genes are given as human symbols even where the study used another organism, and not in the table's order.

Genes (2103): AAMDC, AASDH, AASS, AATF, ABCB10, ABCB11, ABCC1, ABCC4, ABCC5, ABCC9, ABCD2, ABCG2, ABCG8, ABHD3, ABHD5, ABI2, ABLIM2, ABLIM3, ABR, ABRA, ABTB1, ABTB3, ACACB, ACAD8, ACAD9, ACADL, ACAP3, ACAT2, ACE, ACLY, ACO2, ACOT11, ACOX1, ACP6, ACSBG1, ACSBG2, ACSL1, ACSL4, ACSM3, ACTA1, ACTB, ACTL6A, ACTN2, ACTR3B, ACVR1C, ADA, ADAM12, ADAM19, ADAMTS1, ADAMTS10, ADAMTS12, ADAMTS15, ADCY3, ADCY7, ADGRG1, ADGRL3, ADH5, ADHFE1, ADIPOR2, ADK, ADM, ADORA2A, ADRA1B, ADRB1, ADRB2, ADSL, ADSS1, ADTRP, AFAP1, AFAP1L1, AFAP1L2, AFG1L, AGBL1, AGL, AGO4, AGPAT2, AGPAT4, AGPAT5, AGTPBP1, AGTR1, AGTR2, AGTRAP, AHCYL2, AHNAK, AKAP12, AKAP17A, AKAP6, ALDH18A1, ALDH1A2, ALDH1A3, ALDH1L2, ALDOB, ALDOC, ALKBH2, ALPK3, ALS2, ALYREF, AMD1, AMDHD1, AMOTL1, AMPD3, ANGPT1, ANGPT2, ANGPTL1, ANGPTL2, ANGPTL7, ANK1, ANK2, ANK3, ANKDD1A, ANKH, ANKRD1, ANKRD13A, ANKRD31, ANKRD34B, ANKRD44, ANKRD9, ANLN, ANO1, ANO3, ANO6, ANO8, ANTXR1, ANXA11, ANXA13, AOAH, AOX1, AP1M1, APBA2, APMAP, APOA1, APOBEC2, APOLD1, AQP4, AQP9, AR, ARHGAP11A, ARHGAP19, ARHGAP20, ARHGAP22, ARHGAP27, ARHGAP28, ARHGAP32, ARHGEF18, ARL4C, ARMC12, ARMC3, ARRDC3, ARSD, ARSI, ART4, ASAP1, ASB10, ASB11, ASB12, ASB15, ASB2, ASB4, ASCC3, ASPM, ASPNAT, ATAD5, ATF3, ATG13, ATG2B, ATIC, ATN1, ATOSA, ATP13A5, ATP1B4, ATP5F1A, ATP5F1B, ATP5F1C, ATP5MF, ATP5PB, ATP5PD, ATP5PO, ATP6V0A1, ATP6V0D2, ATP6V1E1, ATP8A2, AUH, AURKA, B3GALNT2, B3GALT2, B3GNT2, B3GNT7, B3GNT9, B4GALNT4, BAG3, BAIAP2L1, BARD1, BARX2, BASP1, BBOX1, BBS2, BCAS1, BCAS3, BCKDHB, BCL2, BCL7A, BDKRB2, BEAN1, BECN1, BEST3, BFSP2, BHLHE40, BHMT, BLVRA, BMP1, BMP4, BMPER, BMPR1B, BNC1, BNIP1, BOK, BORA, BPIFB3, BPNT1, BRCA1, BRSK2, BTBD1, BTBD8, BTF3, BTG2, BUB1, BUB1B, C1QTNF1, C1QTNF2, C1QTNF4, C1S, C2CD2, C4A, CA10, CA12, CA2, CA8, CACNA1H, CACNA1S, CACNA2D1, CACNA2D3, CACNB2, CACNB4, CACNG1, CACNG4, CALHM5, CAMK1G, CAMKK1, CAMKK2, CAP2, CAPN2, CAPN3, CAPN7, CARD9, CASC3, CASP3, CASP6, CASQ2, CASS4, CAT, CAV1, CAV2, CAVIN4, CBR1, CBR4, CBS, CBX2, CC2D2A, CCBE1, CCDC148, CCDC15, CCDC170, CCDC177, CCDC191, CCDC30, CCDC34, CCDC62, CCDC80, CCDC88A, CCN1, CCN2, CCN5, CCNA2, CCNB2, CCNI, CCNL1, CCPG1, CD36, CD38, CD55, CD9, CDA, CDC14A, CDC25A, CDC45, CDCA2, CDCA3, CDCA7, CDCA7L, CDCA8, CDCP1, CDH11, CDH19, CDH2, CDH20, CDH22, CDK1, CDK14, CDK5R1, CDKN2AIP, CDR2, CDT1, CEBPB, CEND1, CENPC, CENPF, CENPH, CENPI, CENPK, CENPL, CENPM, CENPN, CENPO, CENPP, CENPU, CENPV, CENPW, CEP128, CEP135, CEP152, CEP19, CEP295, CEP55, CEP68, CEP70, CEP85, CER1, CERS6, CFAP100, CFAP144, CFAP251, CGAS, CHAC1, CHAD, CHAF1A, CHAF1B, CHCHD3, CHD5, CHEK1, CHGB, CHKA, CHL1, CHN1, CHODL, CHP1, CHRDL1, CHRM2, CHRNA1, CHRNA4, CHRNB3, CHRNB4, CHST10, CHST9, CHTF18, CIAO3, CIDEA, CIP2A, CISH, CIT, CKAP2, CKAP2L, CKMT2, CLASP2, CLCN1, CLDN1, CLDN14, CLGN, CLIC3, CLIC5, CLIP1, CLIP4, CLN6, CLOCK, CLPX, CLSPN, CLSTN3, CLTA, CLUH, CMIP, CMTM3, CMTM7, CMYA5, CNDP2, CNKSR1, CNKSR2, CNST, CNTLN, CNTN1, CNTN2, CNTNAP2, COCH, COL14A1, COL18A1, COL19A1, COL20A1, COL21A1, COL22A1, COL23A1, COL26A1, COL28A1, COL5A1, COL6A6, COL9A1, COL9A2, COMMD2, COMMD7, COMP, COMT, COQ9, CORO2B, CORO6, COTL1, CPAP, CPEB1, CPEB3, CPED1, CPNE2, CPXM2, CPZ, CRABP1, CRACDL, CRAT, CREB3L1, CREB5, CREM, CRHR2, CRIM1, CRISPLD2, CROT, CRTAC1, CRYAB, CRYL1, CRYZL1, CSF3R, CSMD2, CSRNP3, CSRP2, CSRP3, CTBP1, CTDSPL, CTH, CTHRC1, CTNNA1, CTNNA2, CTNNAL1, CTNND2, CTSK, CTSL, CTSZ, CTXN1, CUL1, CXADR, CXCR6, CYRIA, CYSTM1, DAAM1, DACT1, DAP, DAPP1, DBT, DCAF6, DCBLD1, DCBLD2, DCC, DCHS2, DCK, DCLK1, DCLK2, DCTD, DCX, DDHD1, DEK, DENND2A, DENND2C, DENND5B, DEPDC1, DEPDC1B, DEPTOR, DERA, DGAT2, DHFR, DHRS11, DHRS7, DHRS7B, DHTKD1, DHX33, DIAPH3, DIPK1C, DLAT, DLD, DLG2, DLGAP5, DLK2, DLST, DMGDH, DNA2, DNAAF6, DNAH11, DNAH3, DNAI1, DNAJA4, DNAJB12, DNAJB4, DNAJB9, DNAJC28, DNAJC6, DNM3, DNMT3B, DNTT, DOCK11, DOCK7, DOK5, DONSON, DOP1B, DPCD, DPEP2, DPH5, DPT, DPY19L4, DPYD, DPYSL3, DRC12, DRC3, DRD3, DRP2, DSP, DSTN, DTNA, DTYMK, DUSP1, DUSP10, DUSP16, DUSP29, DUSP8, DUT, DVL1, DYDC1, DYNC2LI1, DYNLT1, DYRK4, DZIP1L, E2F1, E2F3, E2F6, E2F7, E2F8, ECHDC1, ECI2, ECM2, ECSCR, ECT2, EDA2R, EDN1, EDN2, EDN3, EEF1A1, EEF1A2, EEF1AKMT1, EEIG2, EFCAB14, EFHC2, EFHD2, EGF, EGFL6, EGLN1, EIF4E3, EIF4EBP1, EIF4G3, ELFN1, ELOVL6, EMILIN3, EML4, EML5, ENAH, ENDOD1, ENO1, ENOX1, ENPP3, ENPP6, ENTPD3, ENTPD4, ENTREP1, ENTREP3, EPB41L3, EPB41L5, EPCAM, EPDR1, EPHA3, EPHA7, EPHB1, EPHB2, EPHX1, EPM2A, EPPK1, EPS8L2, ERBIN, ERCC6L, ERI2, ERICH6, ESM1, ESPL1, ESRP2, ESRRB, ESRRG, ESYT2, ETAA1, ETFBKMT, ETNK2, ETNPPL, ETS1, ETV4, EVA1C, EVC, EVC2, EVL, EXO1, EXOC6, EYA2, EZR, F8, FABP3, FABP5, FABP7, FAM107B, FAM110B, FAM114A1, FAM13A, FAM13B, FAM169A, FAM171B, FAM180A, FAM184B, FAM89A, FANCA, FANCB, FANCC, FANCD2, FANCE, FANCG, FANCL, FAP, FASTKD4, FAT3, FAXC, FBLN1, FBN2, FBP2, FBXL22, FBXL4, FBXL7, FBXO30, FBXO31, FBXO32, FBXO40, FEM1A, FEM1C, FEN1, FER1L6, FEZ1, FGD3, FGD5, FGF1, FGFR3, FGL1, FGL2, FHDC1, FHIP1A, FHIP2A, FHL1, FHOD1, FIBIN, FICD, FIGN, FIGNL2, FILIP1, FITM2, FKBP10, FKBP5, FKBP7, FKBP9, FLVCR1, FLVCR2, FMO4, FN1, FNBP1, FNDC1, FNDC5, FNIP1, FOS, FOSL2, FOXK2, FOXM1, FOXO3, FPGT, FREM1, FREM2, FRMD4A, FRMD4B, FRMD5, FRRS1, FRY, FRZB, FSBP, FSCN1, FSD2, FUCA2, FUNDC2, FURIN, FUT8, FYCO1, FYN, FZD3, FZD7, G2E3, G3BP2, G6PC2, GABARAPL1, GABRA3, GABRR1, GADD45A, GADL1, GAL3ST1, GALNT11, GALNT14, GALNT15, GALNT16, GALNT17, GALNT3, GALNT9, GAMT, GAPDH, GART, GAS2, GAS2L3, GATD1, GCHFR, GCNT1, GDAP1L1, GFM1, GFPT1, GGACT, GGCT, GGT7, GHITM, GIMD1, GINS1, GJA5, GJB3, GK5, GLB1L, GLDC, GLDN, GLI1, GLI2, GLIS3, GLOD4, GLT1D1, GLT8D2, GLUL, GLYCTK, GM2A, GMDS, GMIP, GMNN, GMPPB, GNA14, GNAI3, GNAT3, GNAZ, GNG2, GNPAT, GNPTG, GOLM2, GOT1, GOT2, GPAM, GPATCH4, GPCPD1, GPD1, GPHN, GPR146, GPR157, GPR161, GPR162, GPR171, GPR176, GPR18, GPR20, GPR37, GPR85, GPRC5B, GPRC5C, GPRIN3, GPSM1, GPSM2, GPT2, GPX7, GRAMD1C, GRAP2, GRB10, GRHL3, GRID1, GRIN2A, GRIN3A, GSC, GSG1, GSN, GSTK1, GTSE1, GYG2, HABP2, HABP4, HACD1, HADHA, HADHB, HAUS1, HAUS3, HAUS8, HBP1, HCLS1, HECTD1, HECTD2, HECW1, HELLS, HEPACAM, HEPH, HERC2, HERC3, HEYL, HHAT, HIBADH, HIC1, HIC2, HIGD1A, HIVEP2, HMGA2, HMGB2, HMGB3, HMGCLL1, HMGN2, HMMR, HOMER1, HOMER2, HOPX, HORMAD1, HOXB8, HOXC4, HOXC8, HPGD, HPRT1, HPSE, HRH3, HS6ST2, HSBP1L1, HSD11B1L, HSD11B2, HSF4, HSPA9, HSPB2, HSPB7, HSPB8, HSPH1, HTR3A, HUNK, HYAL1, HYAL2, IBA57, ICA1, IDE, IDH1, IDH3A, IDI1, IFFO1, IFFO2, IFNAR2, IFNGR1, IFT57, IFT74, IGF1, IGF2, IGF2BP1, IGF2R, IGFBP1, IGFBP2, IGFBP3, IGFN1, IGSF11, IGSF21, IGSF3, IKBIP, IL13RA1, IL17D, IL1RAPL2, IMMT, IMPDH2, INHBB, INKA2, INPP5J, INPP5K, INSC, INSIG1, INSR, INTS8, IP6K2, IP6K3, IPO9, IQCK, IQGAP3, IRAK1BP1, IRF2, IRF2BPL, IRS1, IRS2, ITFG1, ITGA6, ITGA9, ITGB2, ITGB3BP, ITGB4, ITGB6, ITM2C, IVD, IVNS1ABP, JAKMIP1, JAKMIP2, JAM3, JDP2, JPH1, JPH3, JPT1, JUN, KALRN, KAT2B, KATNAL1, KBTBD12, KBTBD13, KCNA3, KCNB1, KCNJ12, KCNJ2, KCNJ6, KCNJ8, KCNK3, KCNMA1, KCNMB4, KCNQ1, KCNT1, KCNV1, KDM7A, KERA, KHDRBS1, KIAA0319L, KIAA1143, KIAA1191, KIAA1671, KIAA1958, KIF11, KIF14, KIF15, KIF17, KIF18A, KIF18B, KIF1A, KIF20A, KIF24, KIF2C, KIF3C, KIF5C, KIFC3, KIRREL3, KLF10, KLF13, KLF15, KLF2, KLF3, KLHL13, KLHL24, KLHL34, KLHL35, KLHL38, KLHL4, KNL1, KNSTRN, KNTC1, KPNA2, KPNA5, KPNA6, KRTCAP3, KYAT1, L3HYPDH, LAMA1, LAMA2, LAMA3, LAMB2, LAMC1, LAMTOR2, LARGE2, LARP1B, LBR, LDHA, LDLRAD4, LEF1, LGALS8, LGR5, LHFPL4, LHFPL5, LHFPL6, LIG4, LIMA1, LIMCH1, LMBR1, LMBRD1, LMCD1, LMNB1, LMNB2, LMO1, LMO7, LMOD2, LNX2, LONP2, LPAR1, LPCAT2, LPGAT1, LPIN1, LPIN3, LRATD2, LRFN5, LRP12, LRPPRC, LRRC1, LRRC14B, LRRC17, LRRC38, LRRC4, LRRC40, LRRC45, LRRC52, LRRC73, LRRC75B, LRRK2, LRRN1, LRRN3, LRSAM1, LRTM2, LSG1, LSMEM1, LSP1, LTN1, LUM, LUZP1, LY75, LYN, LYPD6, LYSMD4, LZTS1, MAD2L1, MAEA, MAFA, MAGI1, MAK, MALL, MAMDC2, MANBA, MAP1A, MAP1B, MAP1LC3A, MAP1LC3B, MAP1LC3C, MAP2, MAP2K3, MAP3K15, MAP3K5, MAP3K8, MAPK11, MAPK12, MAPK6, MAPK8IP2, MAPKAPK2, MAPKAPK3, MAPRE1, MARCKSL1, MASTL, MAT1A, MATCAP2, MB, MBD4, MBNL1, MBNL2, MBP, MBTPS2, MCC, MCCC1, MCF2, MCF2L, MCL1, MCM10, MCM2, MCM3, MCM5, MCM6, MCM9, MCOLN1, MCOLN3, MCPH1, MDFI, MDH1, MDH2, MDK, ME2, ME3, MED6, MEOX1, METTL5, MEX3A, MEX3B, MFAP2, MFAP5, MFN1, MFSD2A, MGLL, MGP, MICAL3, MICALL1, MICU2, MIEF2, MIMS1, MINAR1, MIPOL1, MIS12, MIS18BP1, MITF, MKNK2, MLF1, MLN, MMGT1, MMP11, MMP17, MMP2, MMP23B, MMP27, MMS22L, MMUT, MND1, MNS1, MOB3B, MOB3C, MOCOS, MOSPD1, MPC1, MPND, MPPED2, MRAP, MRPL51, MRPS35, MSANTD1, MST1R, MTA3, MTFR2, MTHFD1L, MTHFR, MTMR7, MTOR, MTSS1, MTTP, MTUS1, MXRA5, MXRA7, MYBL1, MYBL2, MYBPH, MYC, MYCN, MYEF2, MYF5, MYH11, MYLIP, MYLK2, MYMK, MYO1A, MYO1B, MYO1C, MYO9A, MYOC, MYOG, MYORG, MYOZ1, MYOZ3, MYPN, MYRIP, NAA30, NAMPT, NAPEPLD, NASP, NAV3, NBEAL2, NCAPD2, NCAPD3, NCAPG, NCAPG2, NCAPH, NCEH1, NCKAP5, NCLN, NCOA7, NDC80, NDE1, NDEL1, NDOR1, NDRG1, NDUFA8, NDUFA9, NDUFAF2, NDUFB10, NDUFB5, NDUFB9, NDUFS1, NDUFS7, NEB, NECAB1, NECAB3, NECTIN1, NEK2, NEK3, NEK6, NETO1, NEU4, NEURL1, NEXMIF, NFATC1, NFE2L1, NFE2L2, NFIL3, NFKB1, NFKB2, NFKBIA, NFKBIZ, NGF, NGLY1, NHP2, NHSL1, NIBAN1, NIN, NIPA1, NIPAL4, NIPSNAP2, NIPSNAP3A, NKAIN2, NKAIN4, NLN, NME5, NMNAT3, NMRK2, NNT, NOC4L, NOCT, NOS1AP, NOS2, NOTUM, NOX4, NPAT, NPC1, NPM1, NPNT, NPY2R, NQO2, NR1D2, NR1H3, NR4A2, NR4A3, NR5A2, NRAP, NRAS, NRCAM, NREP, NRG3, NRIP1, NRIP2, NRIP3, NT5C1A, NT5C3A, NT5C3B, NTN4, NTNG1, NTRK3, NUAK1, NUB1, NUCKS1, NUCLEOLIN, NUDCD2, NUDT14, NUDT5, NUDT9, NUP210, NUP35, NUP43, NUP93, NUSAP1, NXNL1, NXPE3, NXPH4, OAF, OBSCN, OBSL1, OFD1, OGDH, OGDHL, OGN, OIP5, OIT3, OLFM1, OLFM2, OLFM3, OLFML3, OPN5, OPTN, ORC5, OSBP2, OSBPL3, OSBPL5, OSBPL8, OSCP1, OSGIN1, OSTN, OTUD1, OTUD7A, OTULINL, P2RX1, P2RY14, P2RY2, P3H3, PABPC4, PACS2, PADI2, PAG1, PAH, PALD1, PAMR1, PANK4, PAPLN, PAQR7, PAQR9, PARM1, PARPBP, PARVB, PARVG, PASK, PATZ1, PBK, PCCA, PCDH12, PCDH15, PCDH17, PCDH18, PCMTD1, PCNA, PCNX2, PCNX4, PCOLCE2, PCP4, PCSK2, PCYT1A, PCYT1B, PDE1C, PDE6H, PDE7B, PDE9A, PDGFC, PDGFD, PDHA1, PDHB, PDK3, PDK4, PDLIM3, PDLIM5, PDZRN4, PECAM1, PELI1, PENK, PEX5L, PFKFB3, PFKFB4, PFKM, PGM1, PGM2L1, PGM3, PHACTR2, PHC1, PHF19, PHF21B, PHF5A, PHKA1, PHKA2, PHKB, PHKG1, PHLDB2, PHOSPHO1, PHTF2, PHYH, PI15, PIBF1, PIEZO2, PIK3AP1, PIK3R6, PIM1, PIP4K2A, PITPNC1, PITPNM3, PITX3, PKD2L2, PKIG, PLA2G15, PLA2G4E, PLA2G4F, PLAU, PLCD3, PLCD4, PLCE1, PLCL2, PLEC, PLEKHG5, PLEKHJ1, PLEKHM1, PLEKHM2, PLEKHN1, PLEKHO1, PLK1, PLK3, PLK4, PLN, PLPP1, PLPP2, PLPP7, PLXDC1, PLXDC2, PLXNA4, PLXNB2, PLXND1, PM20D2, PMEPA1, PMF1, PMM1, PNPLA2, PNPLA6, PNPLA8, POC5, PODN, PODXL2, POLE, POLE2, POLE3, POLR1B, POLR1C, POLR3H, PON2, POP1, POPDC1, POPDC3, POSTN, POU2AF1, PPARD, PPARGC1B, PPAT, PPCDC, PPIB, PPIG, PPIP5K1, PPL, PPM1D, PPM1H, PPM1J, PPM1K, PPP1R12B, PPP1R27, PPP1R3C, PPP2R2B, PPP2R2C, PPP2R3A, PPP3CA, PPP3CC, PPP3R1, PPP6R2, PPTC7, PRC1, PRCP, PRDM1, PRDM5, PRELID2, PRELID3A, PRELP, PRICKLE1, PRICKLE2, PRKAA2, PRKAB2, PRKCB, PRKG2, PROB1, PROKR2, PROSER2, PRR11, PRR5, PRRX1, PRSS23, PRTFDC1, PSAT1, PSD2, PSME4, PSPH, PTDSS1, PTGER3, PTGFRN, PTGR1, PTH1R, PTK7, PTMS, PTPN14, PTPN4, PTPN5, PTPRB, PTPRQ, PTPRT, PTTG1, PXDN, PYGL, QPCT, RAB11FIP4, RAB26, RAB30, RAB31, RAB32, RAB40B, RABGGTB, RABL6, RAC3, RACGAP1, RAD51, RAD54L, RAF1, RALY, RAMP1, RAMP2, RANBP1, RANBP3L, RANBP9, RAP1GDS1, RAP2A, RAP2B, RAPGEF3, RAPGEF4, RAPGEF5, RAPSN, RARS2, RASGEF1B, RASGRF2, RASGRP3, RASL10B, RASL12, RASSF2, RASSF3, RASSF6, RASSF9, RBBP8, RBFOX1, RBP5, RCBTB1, RCC2, RCOR3, RD3, RDH10, REEP6, REPS2, RERG, RETREG1, RFC2, RFC3, RFC4, RFESD, RFLNA, RFLNB, RFTN2, RFWD3, RFX2, RFX5, RGCC, RGL1, RGR, RGS5, RHBDF1, RHEB, RHOBTB1, RHOC, RHOJ, RIF1, RIGI, RILPL1, RIMS1, RIMS2, RIN3, RIPK2, RMND5A, RND2, RNF10, RNF122, RNF123, RNF14, RNF144B, RNF146, RNF168, RNF19B, RNF2, RNF207, RNF208, RNF217, RNFT2, ROPN1L, ROR2, ROS1, RP2, RPL13, RPL29, RPL3L, RPS27L, RPS6KA3, RPTOR, RRAGD, RRBP1, RRM2, RSPO3, RTKN2, RWDD3, RYR3, S100A1, SACK1H, SAMD4A, SAMD8, SAMHD1, SAPCD2, SAR1B, SARDH, SAT1, SCAI, SCD5, SCG3, SCG5, SCHIP1, SCIN, SCN2A, SCN4A, SCN4B, SCPEP1, SCRN1, SCUBE2, SDC3, SDC4, SDHA, SDHB, SDK2, SEC11A, SEC14L5, SEMA5B, SEMA6A, SERINC2, SERINC3, SERPIND1, SERTAD4, SESN1, SEZ6L, SFRP1, SFRP2, SFXN1, SGCB, SGCD, SGK1, SGMS2, SGO1, SH2B2, SH2D5, SH3BGR, SH3BGRL, SH3BP2, SH3BP5, SH3GL1, SH3GL2, SH3GL3, SH3KBP1, SH3PXD2A, SH3RF1, SH3TC2, SHANK2, SHC4, SHCBP1, SHISA2, SHMT2, SHROOM1, SHROOM3, SIDT1, SIDT2, SIK2, SKA1, SKA3, SKAP1, SLBP, SLC10A4, SLC12A5, SLC13A1, SLC13A3, SLC15A2, SLC16A14, SLC16A6, SLC18A2, SLC20A2, SLC22A3, SLC24A5, SLC25A1, SLC25A12, SLC25A19, SLC25A20, SLC25A21, SLC25A24, SLC25A25, SLC25A4, SLC25A42, SLC25A47, SLC25A48, SLC26A4, SLC26A5, SLC27A1, SLC29A3, SLC2A12, SLC2A3, SLC2A5, SLC2A9, SLC30A7, SLC35F3, SLC37A1, SLC37A4, SLC38A1, SLC38A2, SLC38A4, SLC39A14, SLC43A2, SLC45A3, SLC46A3, SLC49A4, SLC4A11, SLC4A8, SLC5A1, SLC66A3, SLC6A13, SLC6A4, SLC6A6, SLC7A2, SLC7A6, SLC9B2, SLCO2A1, SLCO5A1, SLFN5, SLMAP, SLN, SLX9, SMAD1, SMAD7, SMARCC1, SMC4, SMC6, SMOX, SMPX, SNAI2, SNAP47, SNAP91, SNAPC5, SNCA, SNCAIP, SNRNP35, SNRPB2, SNRPF, SNTA1, SNTB1, SNX20, SNX22, SNX30, SOAT1, SOCS3, SORCS2, SORL1, SOX13, SOX4, SOX8, SPAG9, SPAM1, SPATA4, SPATS2, SPATS2L, SPC25, SPDL1, SPHKAP, SPIDR, SPR, SPRED2, SPRY2, SPRY4, SPSB1, SQLE, SQSTM1, SRCIN1, SRGAP1, SRPK2, SRPRA, SSH1, SSH2, SSX2IP, ST3GAL1, ST6GAL2, ST7, ST8SIA1, ST8SIA2, ST8SIA6, STAB2, STAC, STARD7, STAT1, STAT3, STAT4, STAT5B, STC2, STIL, STIMATE, STK11, STK17A, STK32C, STK39, STN1, STOX1, STOX2, STRA6, STRIP2, STYK1, SUCLA2, SULF1, SUN1, SYBU, SYNE2, SYNGR2, SYNJ2, SYNM, SYNPO2, SYNPO2L, SYPL2, SYT11, SYT16, SYTL2, TACC3, TAF4B, TAF5L, TAGLN2, TANGO2, TAP2, TAPBPL, TAPT1, TAX1BP1, TBC1D15, TBC1D9, TBX15, TBX18, TCF3, TCF7L1, TCN2, TCP11L2, TDRD9, TECTA, TEKT3, TEN1, TENM2, TERT, TET1, TET2, TEX2, TFB2M, TFCP2L1, TFDP1, TFEB, TFPI, TFPI2, TFRC, TG, TGFB2, TGFB3, TGFBR3, TGS1, THBS1, THBS2, THBS3, THBS4, THRB, THSD7A, TIAM1, TICRR, TIMP3, TIPE1, TJP2, TK1, TKT, TLDC2, TM2D1, TM4SF1, TM4SF18, TM6SF1, TMC3, TMCC1, TMCC2, TMCC3, TMEM100, TMEM117, TMEM120A, TMEM129, TMEM140, TMEM14C, TMEM150C, TMEM154, TMEM169, TMEM171, TMEM182, TMEM184B, TMEM185A, TMEM200A, TMEM240, TMEM26, TMEM38A, TMEM51, TMEM52, TMEM62, TMEM64, TMEM82, TMOD4, TNFRSF11B, TNFRSF19, TNFRSF6B, TNFRSF8, TNFSF10, TNFSF13B, TNIP1, TNN, TNNC1, TNNI1, TNNI3K, TNXB, TOB1, TOB2, TOGARAM2, TOM1, TOP2A, TOX, TP63, TPI1, TPP2, TPPP3, TPTE2, TPX2, TRAF1, TRAF3IP3, TRAF4, TRAF5, TRAIP, TRAK2, TRERF1, TRIB1, TRIM13, TRIM14, TRIM2, TRIM36, TRIM62, TRIM63, TRIM7, TRIP13, TRMT10A, TRMT61A, TRPM1, TRPM8, TSHZ2, TSNARE1, TSNAX, TSNAXIP1, TSPAN2, TTC29, TTC9, TTF2, TTK, TTL, TTLL4, TTPA, TUBA1C, TUBA8, TWF2, TWIST2, TWSG1, TXNIP, TXNRD3, TYMS, TYRO3, UAP1L1, UBAP2, UBASH3B, UBB, UBC, UBE2B, UBE2D1, UBE2E1, UBE2E2, UBR3, UBR7, UCHL5, UCK1, UCKL1, UCP3, UGP2, UGT8, UHRF1, ULK1, ULK2, UMPS, UNC80, UPB1, UPF3A, USP1, USP13, USP15, USP24, USP32, USP45, USP6NL, UST, UVRAG, VAMP1, VASH1, VASH2, VAT1, VCAM1, VCAN, VDAC2, VIPR2, VPS37A, VPS37D, VPS50, VRK1, VSIG10, VSTM4, VWA8, VWF, WASF1, WBP2, WDR1, WDR20, WDR81, WDR86, WFIKKN1, WFS1, WHAMM, WIPF1, WNT11, WNT2B, WNT5B, WWC2, WWP1, XIAP, XKR9, XKRX, XRCC4, XRCC5, YIPF7, YY1, ZBTB16, ZBTB48, ZC2HC1A, ZDHHC16, ZFAND5, ZFAND6, ZFP64, ZHX1, ZMIZ1, ZMYND11, ZMYND12, ZMYND8, ZNF143, ZNF281, ZNF366, ZNF385B, ZNF385C, ZNF423, ZNF804A, ZNRF2, ZRANB1, ZSWIM5, ZWILCH, ZXDC
Column: pone.0174612.s002.xlsx-Sheet1-S2_Table_The_detailed_information_of_DEGs_between_E27_and_E19
Caption: are provided in S1 Table, while DEGs between E27 and E19 are provided in **S2 Table**  Detailed information of DEGs between E27 and E19.(XLSX)  Click here for additional data file

Genes (36): ACADL, ACADM, ACO2, ACOX1, ACSBG2, ACSL1, ACSL4, APOA1, CD36, CYP27A1, CYP8B1, DLD, FABP5, FBP2, GOT1, GOT2, HADHA, LPL, MDH1, ME3, MMUT, MTHFR, NR1H3, OGDH, PCCA, PDHB, PKM, PSPH, SDHA, SDHB, SLC27A1, SUCLA2, SUCLG1, TPI1, UBB, UBC
Column: pone.0174612.s006.xlsx-Sheet3-Associated_Gene_Name
Caption: for the same four groups of DEGs used for GO term analysis (S5 and **S6**)  KEGG pathways enriched for DEGs between E27 and E19.(XLSX)  Click here for additional data file

Genes (153): ABCC1, ABCG8, ABLIM2, ACACB, ACSL1, ACTA1, ADTRP, AKR1D1, ANGPTL4, ANO1, AQP4, ATP8A2, BPIFB3, C1QTNF3, CA12, CA2, CA4, CACNG4, CAPN3, CAV3, CAVIN4, CCDC180, CD36, CDCA7L, CDHR1, CFTR, CKB, CLIC3, CMYA5, COBL, COL14A1, COL20A1, COL22A1, COL3A1, COL9A1, COQ8A, CPNE4, CPZ, CRABP1, CRMP1, CSRP3, CYTL1, DBX1, DCC, DEPDC1B, DNA2, DOK5, DPF3, DSP, DTNA, DUSP26, EEF1A2, ENPP6, ENTPD2, ESRP2, ETV4, FABP4, FAM180B, FBP2, FGL1, FSD2, G0S2, GADL1, GAP43, GAS2, GJD2, GRM8, HJV, HMCN2, HOXC8, HS6ST2, IGSF10, KCNH7, KLHL41, KPNA2, LAMB3, LMOD2, LPAR1, LRATD1, MAP1LC3B, MAPRE1, MATN1, MCM6, MDK, MFAP5, MINAR1, MYH11, MYLK2, MYOZ1, NAV3, NEU2, NOTUM, NPTX2, NR5A2, NTMT2, ORC5, OTOGL, PAPLN, PCDH20, PCMTD1, PCSK6, PDK4, PDLIM5, PENK, PFKM, PKD2L2, PMP2, PODN, PPP1R3A, PPP1R3B, PPP1R3C, PTGER3, PTPN21, RAD51D, RAMP1, RAP1GDS1, RASD1, RASGEF1B, RETREG1, RNF217, RYR3, SERPINC1, SERPIND1, SFRP1, SFRP2, SLC10A4, SLN, SNAP91, SPATA7, SPHKAP, SRD5A2, SSPN, SSUH2, ST6GAL2, STBD1, STK17A, STK32B, STMN2, SULF1, TENT5C, TFCP2L1, TMEM171, TPD52L1, TRAIP, TUBA8, TXNIP, UNC5C, UPF3A, WDR86, WWP1, ZBTB16, ZFAND5, ZPLD1
Column: pone.0174612.s001.xlsx-Sheet1-S1_Table_The_detailed_information_of_DEGs_between_E13_and_E19
Caption: DEGs is demonstrated in Fig 8. DEGs between E13 and E19 are provided in **S1 Table**  Detailed information of DEGs between E13 and E19.(XLSX)  Click here for additional data file

Paper: PMC5417483
